Source: Rummagene, which extracts columns of genes from supplementary tables. Genes are given as human symbols even where the study used another organism, and not in the table's order.

Genes (7): FLT1 PTK2B ZNF91 TAS2R19 VNN1 DRC7 PRR4
Column: 1753-6561-5-S9-S110.nxml--Gene
Caption: In Table **1**  SNPs with high frequencies of nonzero estimated effectsFLT1PRR4TAS2R48PTK2BCCDC135VNN1ZNF91

Paper: PMC3287834
